Paper: PMC13757753
Gene lists read by software from the paper's tables and supplementary files (Rummagene). Names were converted to human gene symbols, whatever the organism studied; row order is not kept.

Column: ct6c01564_si_001.pdf-0-S5
Genes (9): RPS23, RPS18, RPS5, RPS19, RPS21, RPS17, RPS13, RPS16, RPS20

Column: ct6c01564_si_001.pdf-1-S23
Genes (9): RPS29, RPS27, HTR1E, FAU, RPS28, RPS26, RPS24, RPS25, RPS23
